Gene lists read by software from the paper's tables and supplementary files (Rummagene). Names were converted to human gene symbols, whatever the organism studied; row order is not kept.

Genes (334): TCEAL9, PAK3, NUCKS1, PTP4A1, PSMA6, NDFIP2, FADS1, DNAJC8, ZFR2, CELA3A, KRT10, MLF1, CST3, C1orf122, PCBP2, SRSF2, RPL39, C1QTNF4, PRSS3, CMTM8, TMED1, GSTA4, NDUFAF8, CD99, DMWD, ASPHD1, PEG10, RPL38, ORAI2, SRM, CDIPT, CHGA, SVIP, H2AZ2, C1QBP, CALY, TMEM38B, PCSK2, DDX1, AGPAT5, PRNP, HSP90AB1, PPT1, CALR, FTH1, NDUFB7, DUT, GNB2, MYDGF, EIF5A, PFN1, JUNB, SNRPD1, RPS23, GCSH, CTNND2, TSR3, AGPAT2, C18orf32, BAG1, SERTAD1, PTMA, FAM219B, FMN2, PITHD1, RPS20, FOS, ATP5F1D, RPL36A, CYC1, VDAC2, RHBDD2, BCAS2, GOT1, TMEM60, HMGB1, NDUFA6, RPS25, RPS29, TMEM192, AIMP1, FEV, ERP29, PSPC1, GADD45GIP1, ASPH, SRSF9, SLC3A2, SNTA1, HES6, EXOG, CSTB, TERF2IP, TCEAL1, ROMO1, UBXN6, EIF4A2, MT-ND6, FAM131A, RPN2, VPS26B, PALLD, KRTCAP2, NBL1, TARS1, GNG4, SPINT2, DMTN, PLEKHF2, CTRB2, UQCRFS1, CYCS, CHGB, MT-ND5, ILK, ATP6V1A, TUBA1A, CLEC11A, TSPYL2, MRPL22, VKORC1, ASAH1, KCMF1, JUND, PAM, POLR2K, PPP1R15A, ZNF706, NDUFAB1, NOP10, THAP11, MRPL57, SMARCA1, TMEM160, ATP5ME, UNC80, MMP24OS, BRD2, SYT11, SSBP1, LARS1, AHI1, TMOD1, CPE, GLRX, GLRX5, GANAB, HMGN1, HINT1, PEMT, CHMP3, MPC1, JOSD2, RPL26, GSTM3, MRPS34, CXCL8, NPDC1, UCHL1, RANBP1, TMSB10, DHRS2, ZDHHC24, LAMTOR1, TAF11, ABHD15, SERBP1, PDCD5, SERF2, TMX4, CTSL, IDI1, TPM3, TRAPPC12, PPP1R16A, SLC2A4RG, IER2, MRPL23, TRAF7, INO80E, DOHH, SLC30A8, NENF, EGR1, CENPV, SCAND1, ITM2B, SCAMP4, TUFM, KCNJ6, ERLEC1, TUSC3, REG1B, SPMIP6, CYSTM1, TXNIP, RPL37, C12orf75, CBX6, TBL1XR1, IGFBP2, PET100, WDR83OS, MOB1B, RPS3A, RP9, PCP4, LSM1, AKR7A2, LAPTM4A, PA2G4, CHMP2B, STX16, UBXN4, COMT, ING3, CNIH2, TIMP2, MTCH1, SRSF5, BLOC1S6, SRP14, TRAK1, REG3A, SESN3, KLHDC2, PSMA7, MAGED1, STUB1, MISP, MAPRE1, PNMA8A, SLC36A4, ATP5F1B, DVL3, LMNA, SUDS3, LSM7, NDUFA11, ETFRF1, KRT8, SCD, CAMK2N2, HNRNPC, TXN, PRELID1, RRAGD, ZDHHC12, ATP5PB, MAP2K2, ACO2, H1-10, UBE2Q2, KCNMA1, SLC7A8, SPC25, GAPDH, ABHD10, UBALD2, SNRPC, PIGH, DUSP1, DDX18, MLXIPL, LTAP1, BUD31, PPP1R1A, RPS2, TRIR, TXNL4A, SDR39U1, TCEAL4, SCGB2A1, CAPZA2, SSR1, PTMS, CTRB1, KCTD18, RPL29, CRYBA2, MARCKS, NICOL1, FGFR1OP2, MRPL47, SF3B5, DDIT3, HNRNPH1, MGAT4A, TANC2, ATRAID, CCAR1, MORF4L1, NDUFB4, PTPRN2, SDHAF3, SNU13, SF3B6, RPS6KL1, BBLN, LYPLA1, TAF9, ATXN10, GCH1, ARL3, SARNP, MRPL4, RASD1, KIF1A, INSIG1, TMEM147, ATP5MC1, GNAI2, HSP90AA1, HLA-A, MED30, FRMD4B, APLP1, CHCHD10, RSL24D1, TMEM9B, HSPA9, STXBP2, TRMT112, F10, PSMB9, OGA, HNRNPF, PTPRT, CPT2, PCSK1N, RPL30, LOXL1, TMCO1, RHOA
Column: mmc5.xlsx-Sheet1-Gene_symbol
Caption: 193 were up-regulated and 153 were down-regulated versus cells from the control, normoglycemic group (**Table S4**)  Table S4. DEGs in T1D, related to Figure 3

Genes (380): DHRS2, EGFL7, ILK, PSMA7, ZNF428, KIAA1143, KRT8, EIF3D, PPP1R16A, C9orf72, PDCD7, MRPL57, PALLD, ELF3, EEF2, SDHAF1, DXO, THAP11, RBM11, MT-ND6, TMEM192, KMT2A, ACO2, MTRFR, HSP90AB1, GAPDH, HNRNPD, SF3B5, CLDN4, USP3, HLA-A, DOHH, RRAGD, AGPAT5, STX3, CHGB, TXNIP, TAF11, HS1BP3, GOT1, ATXN1, FGFR1OP2, NEURL3, CXCL8, TCP1, ASAH1, CD99, POPDC3, TCEAL4, CDK13, KRTCAP2, SF3B6, TARS1, ZBTB38, CHORDC1, MT-ND5, RBFOX2, RPS20, FNBP4, PPP1R15A, JOSD1, H2AX, EGLN2, ERLEC1, INPP1, TMCO1, MRPL47, RP9, TAF9, CUL1, BLOC1S6, C18orf32, TJP2, INHBA, MRPL22, C8orf76, ZNF791, DEDD2, NKAP, PSMD7, DNAJC8, FLYWCH1, CCDC174, PNMA8A, IRF1, BCAS2, AHI1, ARPC5L, LOXL1, C12orf57, ASPHD1, ABHD17A, NOAZFP, KIAA1217, DMXL1, HSPA9, BRD1, NPC1, ZBTB20, CENPV, JUN, MBP, ERP29, SVIP, SNU13, HES6, C15orf40, ATP5F1B, DHDDS, RPL39, RPL36A, TMEM60, C9orf78, OSER1, SERF2, ILF2, SNRPC, ZFR2, AOPEP, MAEA, TRIR, R3HCC1, NDUFA6, RPS25, TMEM9B, STRN3, FAM219B, PAFAH1B1, WDR83OS, SHB, MPC1, MGAT4A, LTAP1, OPTN, ATF4, IFT54, MAFF, UROD, SLC3A2, TSPAN33, STAT3, SPART, SFSWAP, RELB, HINT1, KCTD18, RPL26, BBLN, EHF, CAPZA2, TRMO, CTBS, TRAF7, PLPP5, MLF1, EIF3F, HERPUD1, IER2, H2AC6, DDIT3, UBE2Q1, IRAK1, MRPL9, TULP3, RPS7, SAR1A, TMEM147, TMSB10, MRPS31, RPL17, NFKBIZ, SBNO2, ATG13, LSM7, UBXN4, TAF1D, FOXK2, GANAB, PEMT, PPT1, RAB11FIP1, NDUFB7, CALR, PSMD11, CHMP2B, PA2G4, PKN1, TUFM, SNTA1, RHEB, MPHOSPH8, TXN, MRPL4, ATP5PB, SYF2, PHF1, HNRNPF, ZMYND8, PTMA, DEXI, GLRX, RPS6KL1, BTG1, SNRPA1, ATF3, POLR2K, SRSF7, XPC, RNASEH1, ITPKC, BRD2, TIMM44, CDKN2AIP, TMED1, TCEAL1, EXOG, CIRSR, F10, NFX1, RBM12B, SH3RF1, FEM1C, DNAJB2, VKORC1, SSBP1, LYPLA1, PLEKHF2, CAMK2N2, CSTB, PNISR, TMEM38B, USP16, TPM3, HMGB1, TRAK1, RHBDD2, NOL8, VDAC2, RPS3A, NOP10, HSP90AA1, FAM229A, GADD45A, LAMTOR1, NONO, PLEKHM1, RBCK1, ZFAND2A, AZI2, MED30, CTSL, ROMO1, PIGH, ANAPC10, PSMA6, ZNF267, CELA3A, CAMSAP1, RHOA, N4BP2L1, GADD45B, IKZF4, EIF5A, PTP4A1, GNG4, TBL2, LSM1, KIF1A, ATRAID, RAP2B, SYPL1, CPT2, LARS1, PDCD5, GCSH, EIF4A2, SARNP, NDUFA11, BUD31, DEF8, NDUFB4, WHAMM, CYCS, SNRPD1, ARID4B, ETFRF1, AKIRIN1, IGBP1, SCAMP4, HNRNPC, PSMB9, C8orf33, LARP6, RSBN1L, ELOVL1, EMC9, RHOQ, ZFHX3, MCUR1, TCEAL9, MFF, U2AF1, RPS23, ATP5MC1, ZNF281, STXBP2, AIMP1, TRIM52, SDHAF3, NFE2L2, SNX19, NUBP2, NDFIP2, ATP5ME, SSR1, RPA3, RPL23, RPL37, SSH2, PDRG1, ING3, CLEC11A, LAPTM4A, CYSTM1, SPAG9, SCGB2A1, INO80E, MAPRE1, ISG20L2, ZDHHC12, DMWD, UBE2D2, ZNF430, ZNF706, SDR39U1, EIF3H, UPP1, DUSP8, TMEM70, JUND, ATP6V1A, CSNK1E, KDSR, TIMP2, NDUFAB1, TBL1XR1, DNAJB9, TMEM115, RPL38, RSL24D1, PRNP, CCNK, DDX1, PET100, RPL30, DDX18, NDUFA7, STK16, NAA38, JOSD2, CRY1, RPN2, CREBZF, C1orf52, RPL29, SERTAD1, ERICH1, COMT, ABHD10, DNAJA2, CAMLG, MIA3, RSRP1, CHMP3, ARID5A, ZNF554, TRMT112, SERBP1, HPS4, ZNF277
Column: mmc9.xlsx-Up-regulated_T1D_-_Up-regulated-Gene_Symbol
Caption: In T1D and T2D there were a total of 770 DEGs (**Table S8**)  Table S8. Shared DEGs, related to Figure 3

Genes (358): TUBA1B, POLR2K, ABHD15, PLA2G1B, STX16, TTC3, RPS6KA3, INO80E, DUT, SUCLA2, NCOR2, ITM2B, GNAZ, CCT5, CALM2, ATP2C1, GSTA4, TRAK1, NCALD, SLC2A4RG, COTL1, PFN1, GLG1, HOOK3, CPE, HOPX, OAZ1, SCGN, TMEM160, PTPRN2, LDHA, PRSS3, CPA1, MYO1D, PDE8B, NELFCD, BAG1, NENF, ATP1B3, MRPL52, SH3KBP1, FTH1, PRKACB, MTCH1, PDE10A, CLPS, CD99L2, SLC35F6, SNAP25, ARPC4, S100A6, NOL4, POLR2L, SMARCA1, PCYOX1, MAFB, FRMD4B, NQO2, SYT13, CRYBA2, TNFRSF21, CMTM8, CHGA, CERK, TUSC3, NPY, MORF4L1, TMOD1, ZDHHC24, GNG4, KIDINS220, KIF5B, FAM131A, C1orf122, SCRN1, NBL1, APLP1, ATP13A1, CERCAM, VPS26B, SCAND1, ARL3, COX7B, PCP4, ATP5F1D, SLC30A9, NAV1, SPMIP6, RPN2, POLR2F, EDIL3, CBX6, ST14, LMNA, DNASE2, RASD1, IER2, DDOST, EGR1, MRPL23, SYT11, CELA3B, EIF5A, PITHD1, CPB1, FYTTD1, IDI1, CNTN1, SRSF2, CPD, TRIB1, FXYD3, PDK4, PAPSS2, ALDH9A1, TMX4, YIPF6, KCMF1, HOMER1, DIDO1, HIPK2, AIP, SNRPD3, TXNIP, BCCIP, TUBB, MED13, SLC25A4, SRSF5, CELA3A, TM9SF2, H1-10, HS2ST1, SBF2, FOS, GSTM3, MAN1A1, MEIS3, AKR7A2, HNRNPH1, YWHAQ, CYC1, TSPYL2, ANXA5, SRM, RTL8C, S100A11, MLXIPL, CALY, SMIM24, SPC25, ATP5F1B, ZNRF1, IRX2, ZC3H11A, SLC39A6, JUND, DUSP1, ISOC2, HMGN1, CTNND2, COMMD1, PCBP2, NR1D2, PSPC1, SLC7A8, MRPL3, C1QTNF4, SLC7A2, CPA2, WASL, MISP, DNAJC15, NUDT4, PTMS, MRPL51, PTS, CTRB2, PEPD, PCSK1, UNC80, COPS9, IVNS1ABP, KCNMA1, VKORC1L1, UBXN6, MAGED1, SLIRP, CDIPT, PCSK1N, RPS29, ITGB1, LARP4B, ATP2A3, SUDS3, TSR3, CNIH2, FGFR1, FAF1, ASPH, IGFBP2, DIP2C, USP5, PEG10, MBNL1, GADD45GIP1, UCHL1, PRELID1, PRKAR1A, TMEM126A, HOMER2, LMO7, TRIR, TMEM176B, TMEM33, NRCAM, MANF, H2AZ1, FSTL5, C12orf75, ANXA4, SMOC1, KCNJ6, C1QBP, H2AZ2, NBEA, PTPN2, ADCY1, STUB1, AGAP1, CST3, ENPP1, HSPA13, SESN3, ARPC1B, GNB2, SYT5, UBB, SERF2, SCAMP1, TRAPPC12, NME1, TUBA1A, SLC30A8, TBCB, FEV, SYT4, IMPDH2, GLRX5, PRSS1, SNRPG, CRMP1, RPS2, SYNPO, PDHB, RANBP1, CHCHD10, GNAI2, CTRC, OGA, UQCRFS1, NUCKS1, TULP4, GRSF1, TXNL4A, TERF2IP, VIM, NPDC1, ATXN10, ZDHHC14, NIPSNAP2, PAK3, TFRC, MAP2K2, MMP24OS, CTRB1, KRT10, UBALD2, PCSK2, SRSF9, EMC1, CRIM1, PRMT1, SRP14, CHM, SLC36A4, DMTN, TMSB4X, TANC2, NDUFA13, ATP5MK, PTPRF, DVL3, PNLIP, UQCR10, PRKCE, UBE2Q2, RPH3AL, FADS1, CSTB, PPP2R1A, SPINK4, BOLA3, MRPS34, NPTN, JUNB, NDUFAF8, SPRYD3, MSI2, MOB1B, MYDGF, MARCKS, PAM, POLR2E, MUC13, PTPRT, CRIP2, GTF3C1, TMED8, REG1B, HYOU1, GSN, NICOL1, ORAI2, MRPS6, NUAK1, VWA5B2, SERINC3, KLHDC2, REG3A, AGPAT2, CCAR1, DMAC1, SPINT2, ATP5ME, SCD, DMAP1, EIF1AX, FGF12, FGF14, FMN2, SOAT1, TBL1XR1, INSIG1, PPP1R1A, GCH1, FEZ2, KDM1A, ADGRG1, PDK3, REG1A, STX8, AZIN1, SPINK1, PPM1L, CD99, TMED7, STXBP2
Column: mmc9.xlsx-Down-regulated_T1D_-_Down-regul-Gene_Symbol
Caption: In T1D and T2D there were a total of 770 DEGs (**Table S8**)  Table S8. Shared DEGs, related to Figure 3

Genes (392): SDHAF3, C1QBP, ABHD10, KDM1A, BBLN, PNMA8A, CAMK2N2, BRD2, PEMT, CRIM1, TULP4, TTC3, CHM, NQO2, MLF1, SNRPD3, CELA3A, SH3KBP1, ASPHD1, ATP6V1A, NCALD, ATP5ME, PDE10A, SCAMP1, PRSS1, ILK, MED13, RPS6KA3, LDHA, REG1A, GLRX, RPL30, FGFR1OP2, CTSL, MRPL22, COPS9, MUC13, MRPS6, SNU13, SERBP1, NDUFA13, POLR2E, MAN1A1, FAM219B, NUAK1, MAPRE1, PLEKHF2, SF3B5, ARPC1B, CAPZA2, SLC25A4, MGAT4A, TMSB4X, RPS20, HSPA9, LARS1, HYOU1, HOOK3, LAPTM4A, TMEM126A, CYCS, FGFR1, ENPP1, TMEM192, TXN, KRTCAP2, BOLA3, ANXA5, ATP13A1, PCYOX1, NRCAM, CHGB, DMAC1, TMEM9B, CALR, ARPC4, SMIM24, ERP29, TUBA1B, GANAB, TMEM38B, HES6, PCSK1, SNRPC, PALLD, AHI1, RPS3A, MRPL57, AGPAT5, RP9, GOT1, ZFR2, VDAC2, SCGN, DDX18, KIDINS220, YWHAQ, CRMP1, COTL1, CENPV, MED30, H2AZ1, DNASE2, TMSB10, KRT10, CSTB, HS2ST1, CPD, TMEM176B, LOXL1, HIPK2, VWA5B2, MT-ND6, PEPD, SERF2, CPA1, SUCLA2, LARP4B, DMAP1, SNTA1, PEG10, SERTAD1, PTS, PCSK2, MRPL3, TMED1, PLA2G1B, EIF4A2, KRT8, RTL8C, MRPL52, CTRB2, VIM, PDK3, TARS1, PSMA6, NICOL1, BCAS2, ADCY1, DIP2C, TMEM33, DOHH, PTPN2, CXCL8, FXYD3, CHMP3, LMO7, PA2G4, ATP5F1B, ATP2A3, DDX1, SPINK1, LSM7, SLC35F6, DNAJC15, PTP4A1, SYT5, KIF5B, SMOC1, PDCD5, WDR83OS, CCT5, PSMB9, SYT13, DMWD, ZDHHC14, HSPA13, SARNP, ETFRF1, CTNND2, CD99, DHRS2, RHOA, GSN, SSR1, PPP2R1A, CHMP2B, RPL37, F10, HMGB1, HSP90AA1, CYSTM1, MEIS3, SBF2, SCGB2A1, FEZ2, MAFB, SCAMP4, ATXN10, SOAT1, PTPRF, PPT1, FGF12, JOSD2, CLEC11A, OAZ1, PRMT1, NAV1, PSMA7, CRIP2, NPTN, FGF14, TPM3, RPL39, SF3B6, KIF1A, EMC1, NBEA, LAMTOR1, ZC3H11A, ASAH1, SNRPG, GAPDH, CPT2, NIPSNAP2, NR1D2, ATP5MC1, GNG4, PRKCE, ST14, SLIRP, RPL38, TRMT112, IRX2, ISOC2, UQCR10, ITGB1, LYPLA1, WASL, COX7B, NOP10, S100A11, ATP1B3, MYO1D, TMCO1, CD99L2, SLC7A2, PRKAR1A, DNAJC8, RPS6KL1, LTAP1, ZNF706, NCOR2, NDUFB7, ANXA4, HINT1, PPM1L, GNAZ, PPP1R15A, STX8, IVNS1ABP, TCEAL1, USP5, RHBDD2, IMPDH2, ACO2, NDUFAB1, TMEM60, EIF1AX, DIDO1, TAF11, AZIN1, PIGH, SPINK4, AGAP1, TRAF7, SCRN1, HSP90AB1, SSBP1, RPN2, ZNRF1, GTF3C1, COMT, MT-ND5, CNTN1, NDUFA11, POLR2F, SNRPD1, MBNL1, SVIP, TCEAL4, PRNP, SLC39A6, SDR39U1, RPS25, CERCAM, TM9SF2, PRKACB, HLA-A, SYT4, FYTTD1, GRSF1, ZDHHC12, RPL29, CPB1, TCEAL9, STXBP2, ERLEC1, SLC30A9, BUD31, HNRNPC, ING3, SLC3A2, ATP5MK, VKORC1L1, POLR2K, MRPL4, TBCB, TRIB1, PET100, BLOC1S6, SYNPO, ARL3, C18orf32, CELA3B, RPL26, POLR2L, RSL24D1, CTRC, MSI2, ROMO1, HOMER1, YIPF6, UBXN4, TNFRSF21, ADGRG1, S100A6, RPS23, PAPSS2, EDIL3, DDIT3, NPY, TMEM147, HOPX, PPP1R16A, MPC1, NDUFA6, RPH3AL, SPRYD3, PNLIP, TFRC, PTMA, CALM2, GCSH, ATP5PB, CTRB1, THAP11, HNRNPF, COMMD1, EXOG, PDE8B, GLG1, MANF, AIP, UBB, ALDH9A1, CPA2, NDUFB4, MRPL47, NME1, TIMP2, CLPS, SERINC3, PAM, REG1B, SNAP25, HOMER2, ATRAID, BCCIP, FAF1, AIMP1, MRPL51, NELFCD, TUBB, VKORC1, LSM1, TMED7, PDHB, NUDT4, TAF9, KCTD18, NOL4, TUFM, FSTL5, RRAGD, PDK4, TMED8, DDOST, RPL36A, ATP2C1, CERK, NDFIP2
Column: mmc9.xlsx-Up-regulated_T1D_-_Down-regulat-Gene_Symbol
Caption: In T1D and T2D there were a total of 770 DEGs (**Table S8**)  Table S8. Shared DEGs, related to Figure 3

Genes (350): KIF1A, C1QTNF4, UBALD2, FLYWCH1, H1-10, RPL26, LMNA, FOS, KIAA1217, TIMM44, RPS7, MPHOSPH8, ARID5A, PCBP2, NKAP, R3HCC1, MRPS34, GCH1, MRPL23, MAEA, RSBN1L, TRIR, TBL1XR1, ZNF430, PPP1R1A, PSMD7, CNIH2, STUB1, CHGA, SMARCA1, NDUFAF8, CTRB2, RPL23, SERTAD1, VPS26B, HPS4, CHCHD10, MTRFR, PCSK1N, C8orf76, MORF4L1, IRAK1, C1orf52, DDIT3, RAP2B, USP16, AKR7A2, TULP3, SAR1A, CDIPT, TRIM52, ILF2, UBXN6, NENF, RNASEH1, POPDC3, DUT, MLXIPL, SPAG9, PITHD1, ELOVL1, SRP14, JOSD1, ZDHHC24, KCMF1, NDUFA7, RBCK1, UBE2Q1, DNAJB9, GADD45A, IRF1, C1QBP, PTPRN2, IGBP1, SRSF5, SLC2A4RG, CRYBA2, ITPKC, EIF3F, CPE, H2AX, SRM, C9orf72, MRPS31, GSTA4, TUBA1A, MARCKS, NONO, UCHL1, ANAPC10, DUSP1, PKN1, CIRSR, PNISR, ATF4, SPINT2, GADD45B, CTBS, STRN3, RPA3, RPS2, SPC25, GNB2, RSL24D1, SNRPA1, ISG20L2, OSER1, IKZF4, SLC7A8, STAT3, ZNF554, C8orf33, EGFL7, INSIG1, SPART, ZNF428, DMTN, REG3A, DEDD2, HMGN1, SH3RF1, TERF2IP, IFT54, DVL3, NFX1, ATF3, PTMS, MOB1B, PCP4, NAA38, EEF2, SLC36A4, OPTN, FTH1, CCAR1, ZNF267, ABHD17A, KLHDC2, RANBP1, NUCKS1, TJP2, KCNMA1, AZI2, FEV, SNX19, EIF3D, INPP1, APLP1, MIA3, TCP1, AGPAT2, DEXI, H2AZ2, PSPC1, NICOL1, ATP5F1D, ITM2B, ATXN1, MISP, SYPL1, TRMO, PAK3, CLDN4, SFSWAP, TSPAN33, PAFAH1B1, IGFBP2, MAGED1, PEG10, MFF, CCNK, SDHAF1, KMT2A, RPS29, C12orf75, RSRP1, ZBTB38, RHEB, ZNF791, TSR3, TAF1D, TXNL4A, UQCRFS1, CST3, DMXL1, TRAPPC12, ATG13, TXNIP, PSMD11, SRSF7, DNAJA2, ZNF281, PDCD7, NOAZFP, RPL17, USP3, HERPUD1, N4BP2L1, HNRNPD, IDI1, ARL3, STX16, MAFF, TMX4, CREBZF, MBP, ARPC5L, KDSR, NPDC1, NBL1, GNAI2, XPC, REG1B, PAM, CHORDC1, PCSK2, WHAMM, ATXN10, UROD, FAM229A, EIF3H, GLRX5, NOL8, SRSF9, INO80E, DEF8, FEM1C, SESN3, RAB11FIP1, UBE2D2, MCUR1, DXO, RASD1, SYF2, BRD1, C1orf122, NPC1, UNC80, CDK13, OGA, NUBP2, EGLN2, EIF5A, TMEM115, IER2, SSH2, FNBP4, CUL1, TMEM160, ASPH, DHDDS, ORAI2, MAP2K2, CTNND2, PRSS3, STX3, TSPYL2, EHF, CMTM8, CAMLG, SYT11, STK16, HNRNPH1, ZFAND2A, SBNO2, SRSF2, KIAA1143, HNRNPF, ERICH1, JUN, SLC30A8, FRMD4B, CDKN2AIP, HS1BP3, JUNB, TANC2, INHBA, C12orf57, JUND, SPMIP6, NFKBIZ, RRAGD, AKIRIN1, RBM11, AOPEP, ARID4B, FADS1, MMP24OS, PLPP5, KRT10, C9orf78, CSNK1E, PFN1, NEURL3, SUDS3, KCNJ6, UPP1, PTPRT, FAM131A, CALY, ABHD15, C15orf40, TMEM70, ZMYND8, RBM12B, TMOD1, RELB, CAMSAP1, BBLN, TRAK1, GSTM3, ZBTB20, PRELID1, ZNF706, TUSC3, PHF1, SHB, TBL2, NFE2L2, DNAJB2, MYDGF, MRPL9, EIF4A2, CYC1, RHOQ, H2AC6, CCDC174, EMC9, ZFHX3, BTG1, FOXK2, SCAND1, U2AF1, DUSP8, FMN2, MTCH1, CRY1, EGR1, PLEKHM1, CBX6, ELF3, ZNF277, GADD45GIP1, PDRG1, RBFOX2, BAG1, CTRB1, LARP6, SCD, UBE2Q2
Column: mmc9.xlsx-Down-regulated_T1D_-_Up-regulat-Gene_Symbol
Caption: In T1D and T2D there were a total of 770 DEGs (**Table S8**)  Table S8. Shared DEGs, related to Figure 3

Genes (294): APLP1, CXCL8, NPDC1, AKR7A2, RPL39, ZDHHC24, C12orf75, KLHDC2, RASD1, PNMA8A, PSMA6, SDR39U1, PPP1R16A, RPL38, UQCRFS1, FEV, TCEAL1, KRT8, NENF, C18orf32, ATP5PB, ABHD10, VPS26B, TRAPPC12, ETFRF1, TMEM160, AGPAT2, ATP6V1A, EGR1, FRMD4B, JUNB, FMN2, RHBDD2, SNRPC, ITM2B, NOP10, TMX4, MT-ND6, MISP, TSR3, SYT11, GADD45GIP1, MRPL23, UCHL1, RPL36A, HMGB1, LAMTOR1, TMCO1, ERLEC1, IGFBP2, DOHH, AHI1, AIMP1, TAF11, SSR1, TPM3, RPS23, PET100, GCH1, UBALD2, PRNP, LAPTM4A, SSBP1, PTPRN2, CALR, C1QTNF4, THAP11, OGA, SNTA1, TRAF7, KCTD18, HES6, ORAI2, UBE2Q2, CENPV, SLC2A4RG, KCNJ6, TRMT112, JOSD2, FAM131A, CPE, ATRAID, TCEAL9, EXOG, ABHD15, CYCS, RP9, TANC2, SVIP, NDFIP2, CHMP3, SERBP1, RANBP1, H2AZ2, ZDHHC12, FTH1, ASPH, CRYBA2, RPL29, MRPL4, PTP4A1, SLC7A8, DVL3, NDUFB7, ASAH1, SPC25, SCAND1, NUCKS1, HSP90AA1, ASPHD1, DDX18, MYDGF, NDUFAB1, NDUFA6, CALY, CHGB, NDUFB4, MRPS34, TMEM60, WDR83OS, ACO2, DUSP1, HNRNPH1, TMSB10, PTMA, MRPL57, COMT, RPL30, SRP14, SF3B5, MAGED1, CHGA, PTPRT, H1-10, BRD2, ATP5MC1, PEMT, CAPZA2, LSM1, SPINT2, PAK3, MTCH1, HSP90AB1, RPS20, HMGN1, CST3, HINT1, MOB1B, GSTM3, ATP5F1D, SPMIP6, TUBA1A, RHOA, SCGB2A1, SDHAF3, TMEM9B, PRELID1, LYPLA1, BAG1, CAMK2N2, SNRPD1, RPS25, KRTCAP2, SCAMP4, PSMB9, PCSK1N, TUFM, SRM, PALLD, CYC1, GNB2, DHRS2, TCEAL4, SLC30A8, SCD, SRSF5, BLOC1S6, TXNL4A, CMTM8, LTAP1, MLF1, MGAT4A, CBX6, CDIPT, TMEM192, GAPDH, PSPC1, UNC80, C1orf122, SLC3A2, PPT1, TMED1, INSIG1, FADS1, NDUFAF8, FAM219B, RPS6KL1, GLRX5, MLXIPL, MARCKS, CHCHD10, TAF9, SF3B6, UBXN4, DMWD, LARS1, DUT, TXN, BCAS2, PCBP2, VDAC2, LMNA, PDCD5, MORF4L1, CNIH2, CPT2, MT-ND5, PPP1R15A, VKORC1, PFN1, TERF2IP, GOT1, UBXN6, DNAJC8, TMEM147, MED30, RPS29, PITHD1, ERP29, PSMA7, PPP1R1A, SESN3, RPS2, CCAR1, TIMP2, TMEM38B, RPL37, NBL1, F10, SARNP, IDI1, MRPL47, GCSH, STUB1, TARS1, HSPA9, ILK, ING3, PA2G4, KCMF1, ROMO1, BUD31, GLRX, CYSTM1, DMTN, AGPAT5, GNAI2, SNU13, LSM7, MAP2K2, FGFR1OP2, KCNMA1, ZFR2, NDUFA11, HLA-A, TUSC3, PLEKHF2, MRPL22, CTSL, DDX1, MPC1, PCP4, RPS3A, FOS, HNRNPC, SLC36A4, MMP24OS, TMOD1, CHMP2B, SUDS3, PIGH, REG3A, CLEC11A, SRSF2, GANAB, SRSF9, SMARCA1, PRSS3, MAPRE1, STX16, GSTA4, LOXL1, PTMS, TSPYL2
Column: mmc9.xlsx-T1D-only_DEGs-Gene_Symbol
Caption: In T1D and T2D there were a total of 770 DEGs (**Table S8**)  Table S8. Shared DEGs, related to Figure 3

Genes (386): HOMER1, PTPRF, ZMYND8, FEZ2, C9orf78, SPINK1, CDK13, MED13, TIMM44, ATXN1, NAV1, ITGB1, U2AF1, COPS9, FGFR1, FEM1C, NFX1, ISOC2, PEPD, FYTTD1, TMEM33, CTBS, NBEA, KIAA1143, SCGN, NCALD, EIF1AX, NUBP2, POPDC3, TCP1, IKZF4, MAN1A1, ADCY1, R3HCC1, PRKAR1A, RHOQ, TMSB4X, DNAJB9, ZNRF1, PRKACB, RBM12B, CCNK, ZNF277, CRY1, ZFHX3, ARPC5L, SNX19, ATG13, GRSF1, PRSS1, SYT4, NRCAM, ZNF430, ATF4, C8orf33, STX3, SDHAF1, SH3RF1, PLPP5, EEF2, KDM1A, CLDN4, PKN1, PDE10A, PSMD7, KIF5B, RSRP1, GTF3C1, RPH3AL, NR1D2, CRIP2, SERINC3, SLC7A2, AZIN1, BOLA3, ELOVL1, CERK, SLC30A9, MPHOSPH8, HS2ST1, ZDHHC14, ABHD17A, NONO, PDK4, CD99L2, PAPSS2, TMEM126A, SOAT1, ENPP1, H2AZ1, SLC25A4, EGFL7, RPL23, C15orf40, KIAA1217, FOXK2, ZNF267, ZNF791, RHEB, SBNO2, EMC9, ATP2C1, IFT54, ANXA5, DHDDS, DIP2C, UQCR10, NUAK1, KIDINS220, PDHB, ZNF281, EIF3D, MCUR1, DEF8, NUDT4, IVNS1ABP, SUCLA2, SLIRP, SNRPG, YIPF6, GNAZ, CRMP1, VKORC1L1, DNASE2, NOAZFP, DDOST, UBE2Q1, TNFRSF21, SPINK4, NCOR2, MFF, DXO, ZFAND2A, XPC, IRF1, ATP5MK, POLR2L, ATP13A1, SCRN1, TAF1D, MEIS3, TBCB, BCCIP, NAA38, PHF1, LDHA, AIP, SNRPA1, NPY, PLEKHM1, ARPC4, RSBN1L, CNTN1, ELF3, ANXA4, NDUFA7, PDE8B, RPS7, RTL8C, PRKCE, AKIRIN1, ST14, HIPK2, HS1BP3, SAR1A, ZNF428, ATF3, STX8, SMOC1, RAP2B, RPS6KA3, MSI2, TBL2, NQO2, CELA3B, RNASEH1, DEXI, PPP2R1A, SMIM24, MAFB, HPS4, CALM2, MBP, ATP1B3, SFSWAP, SCAMP1, TRIM52, RBM11, HNRNPD, TULP3, USP3, TJP2, SPART, IRX2, COX7B, STAT3, CPA1, SPRYD3, UROD, PTS, FSTL5, TTC3, SSH2, ZBTB38, CRIM1, NME1, INPP1, TMEM176B, USP16, CCDC174, TM9SF2, USP5, FAF1, SH3KBP1, PNLIP, C9orf72, ARID5A, FNBP4, MYO1D, DMXL1, CERCAM, REG1A, EMC1, ALDH9A1, H2AX, LARP6, MRPL51, TMEM70, IMPDH2, SYT5, EIF3H, MANF, DNAJB2, ADGRG1, BRD1, ITPKC, CAMLG, RBFOX2, VIM, GLG1, PDCD7, AZI2, INHBA, DEDD2, CPD, NKAP, DMAC1, CDKN2AIP, OPTN, NDUFA13, C8orf76, PNISR, FAM229A, NIPSNAP2, ERICH1, MRPL9, DNAJC15, AGAP1, STK16, POLR2E, TFRC, UBE2D2, ANAPC10, C12orf57, COMMD1, SNRPD3, JUN, CCT5, TULP4, EHF, EGLN2, WHAMM, RELB, IGBP1, MRPL3, ARID4B, TRMO, MBNL1, MTRFR, NEURL3, SNAP25, STRN3, EDIL3, FLYWCH1, SHB, MRPL52, ZNF554, PDK3, MIA3, ZC3H11A, SPAG9, ZBTB20, PPM1L, S100A11, N4BP2L1, SBF2, TUBB, ISG20L2, PAFAH1B1, MAFF, CREBZF, OSER1, MRPS31, TMEM115, TMED8, ILF2, FGF12, SYNPO, WASL, RPA3, PLA2G1B, SYF2, YWHAQ, DMAP1, LMO7, SLC39A6, KMT2A, AOPEP, S100A6, DIDO1, HYOU1, JOSD1, PSMD11, SLC35F6, PCSK1, VWA5B2, TMED7, FXYD3, MRPS6, EIF3F, PDRG1, ATP2A3, GADD45B, HOMER2, DUSP8, HERPUD1, CLPS, HOPX, CSNK1E, CUL1, DNAJA2, NFKBIZ, PRMT1, GADD45A, SYPL1, CPB1, NPTN, NOL8, CHORDC1, CIRSR, UPP1, C1orf52, CHM, GSN, CTRC, TUBA1B, POLR2F, BTG1, COTL1, HSPA13, FGF14, RAB11FIP1, RBCK1, NPC1, IRAK1, UBB, OAZ1, PTPN2, NOL4, RPL17, TSPAN33, NFE2L2, H2AC6, ARPC1B, MAEA, CPA2, KDSR, HOOK3, NELFCD, SRSF7, MUC13, SYT13, LARP4B, PCYOX1, TRIB1, CAMSAP1
Column: mmc9.xlsx-T2D-only_DEGs-Gene_Symbol
Caption: In T1D and T2D there were a total of 770 DEGs (**Table S8**)  Table S8. Shared DEGs, related to Figure 3

Paper: PMC9483809 (part 2 of 2)
